Gene lists read by software from the paper's tables and supplementary files (Rummagene). Names were converted to human gene symbols, whatever the organism studied; row order is not kept.

Genes (1818): AARS1, AASDHPPT, ABCD3, ABCE1, ABCF1, ABCF2, ABHD10, ABLIM1, ABRACL, ABTB2, ACAA1, ACAA2, ACAD9, ACADM, ACADVL, ACAP2, ACAT1, ACAT2, ACIN1, ACLY, ACO2, ACOT13, ACOT7, ACOT8, ACOT9, ACP1, ACSL4, ACTBL2, ACTG1, ACTL6A, ACTN4, ACTR10, ACTR1A, ACTR1B, ACTR2, ACTR3, ADAR, ADD1, ADD3, ADNP, ADSL, AFDN, AFG2A, AFG2B, AFG3L2, AFTPH, AGK, AGL, AGPS, AGTPBP1, AHCY, AHSA1, AIFM1, AIMP1, AIMP2, AIP, AK2, AKAP8, AKR1A1, AKR1B1, ALDH18A1, ALDH5A1, ALDH9A1, ALDOA, ALG11, ALOX5AP, ALYREF, AMD1, ANKEF1, ANKFY1, ANKRD13A, ANKRD28, ANKRD33B, ANP32A, ANP32B, ANXA11, ANXA5, ANXA6, ANXA7, AP1B1, AP2A1, AP2B1, AP2M1, AP3D1, AP3M1, AP3S1, APEX1, APLP2, APMAP, APOBEC3C, APRT, ARCN1, ARF4, ARGLU1, ARHGAP25, ARHGAP4, ARHGAP45, ARHGDIA, ARHGDIB, ARHGEF1, ARHGEF2, ARL1, ARL6IP4, ARMC8, ARPC1A, ARPC1B, ARPC2, ARPC3, ARPC5, ARPC5L, ASCC1, ASCC2, ASCC3, ASNS, ATAD1, ATIC, ATOX1, ATP1B1, ATP1B3, ATP2A2, ATP2A3, ATP2B1, ATP5F1A, ATP5F1B, ATP5F1C, ATP5F1D, ATP5ME, ATP5MG, ATP5MK, ATP5PB, ATP5PD, ATP5PF, ATP5PO, ATP6V1A, ATXN2L, B2M, B4GALT5, BAG2, BAIAP2L1, BANF1, BASP1, BAX, BAZ2B, BCAP31, BCAS1, BCCIP, BCLAF1, BID, BIRC2, BKGD, BLM, BLMH, BLVRA, BMS1, BOP1, BPNT1, BRIX1, BSG, BST2, BTF3, BUB3, BUD13, BUD31, BZW2, C11orf98, C17orf75, C19orf53, C1QBP, C3, C5orf15, CAB39, CACNB3, CACYBP, CAD, CALCOCO1, CALML5, CALU, CAND1, CANX, CAP1, CAPRIN1, CAPZA1, CAPZA2, CAPZB, CARM1, CARMIL2, CARS1, CAT, CBR3, CBR4, CBX4, CBX5, CCAR1, CCAR2, CCDC106, CCDC124, CCDC137, CCDC185, CCDC47, CCDC86, CCDC88A, CCDC88C, CCL22, CCNL1, CCT2, CCT3, CCT4, CCT5, CCT6A, CCT7, CCT8, CD274, CD2AP, CD38, CD40, CD44, CD48, CD59, CD74, CD82, CD83, CDC16, CDC37, CDC42, CDC5L, CDK5, CDK6, CDK9, CDV3, CEP131, CEP170, CEP43, CEP97, CFAP20, CFL1, CGN, CHCHD3, CHD4, CHERP, CHLSN, CHMP1A, CHMP4B, CIP2A, CIRBP, CIRSR, CISD1, CISD2, CKAP2, CKAP5, CLIC1, CLIC2, CLINT1, CLIP2, CLNS1A, CLPTM1L, CLPX, CLTA, CLTC, CMAS, CMPK1, CNBP, CNDP2, CNIH4, CNN2, CNOT1, CNOT10, CNOT3, CNOT9, CNP, CNPY2, COBLL1, COMMD2, COMTD1, COPA, COPB1, COPB2, COPE, COPG1, COPS3, COPZ1, CORO1A, CORO1C, COTL1, COX17, COX20, COX4I1, COX5A, COX5B, COX6A1, COX6B1, COX6C, COX7A2, COX7C, COXFA4, CPNE1, CPNE3, CPSF1, CPSF2, CPSF3, CPSF4, CPSF6, CPSF7, CPT2, CPVL, CR2, CREG1, CRELD2, CRIPT, CRKL, CS, CSDE1, CSE1L, CSK, CSRP1, CSTA, CSTB, CTPS1, CTPS2, CTSC, CUL1, CUL3, CWC15, CWC22, CWC25, CWF19L2, CXCR5, CYB5B, CYB5R3, CYC1, CYCS, CYRIB, DAAM1, DAD1, DAP3, DAPK3, DARS1, DBI, DBN1, DBNL, DBR1, DBT, DCAF1, DCAKD, DCD, DCK, DCTN2, DCTN4, DCTN5, DCTN6, DCXR, DDB1, DDOST, DDT, DDX1, DDX17, DDX18, DDX21, DDX24, DDX27, DDX31, DDX39A, DDX39B, DDX41, DDX46, DDX5, DDX50, DDX54, DDX55, DDX6, DECR1, DEK, DENND3, DENND4A, DENR, DHCR24, DHCR7, DHRS7, DHRS7B, DHTKD1, DHX15, DHX29, DHX30, DHX35, DHX36, DHX37, DHX38, DHX57, DHX8, DHX9, DIMT1, DIS3, DKC1, DLAT, DLD, DLST, DNAJA1, DNAJA2, DNAJA3, DNAJB11, DNAJB2, DNAJB6, DNAJC10, DNAJC11, DNAJC13, DNAJC19, DNAJC2, DNAJC3, DNAJC7, DNAJC9, DNM1L, DNM2, DNMT1, DOCK10, DOCK2, DOCK6, DOCK7, DOCK8, DPM1, DPY19L1, DPY30, DRAP1, DRG1, DSG1, DSP, DST, DSTN, DYNC1H1, DYNC1LI1, E2F7, EBNA1BP2, EBP, ECH1, ECHS1, EDC3, EDC4, EDF1, EEF1A2, EEF1B2, EEF1D, EEF1G, EEF2, EFHD2, EFR3A, EFTUD2, EHD1, EHD4, EIF1AX, EIF1AY, EIF2AK2, EIF2B1, EIF2B4, EIF2D, EIF2S1, EIF2S2, EIF3A, EIF3B, EIF3D, EIF3E, EIF3F, EIF3G, EIF3H, EIF3I, EIF3K, EIF3L, EIF3M, EIF4A1, EIF4A3, EIF4B, EIF4E, EIF4G1, EIF4G2, EIF4H, EIF5, EIF5B, EIF6, ELAVL1, ELMO1, ELOA, ELOB, ELOC, ELOVL1, ELOVL5, ELP1, EMC1, EMD, EML4, ENO1, ENOPH1, ENY2, EPB41, EPRS1, EPS15, EPSTI1, ERAP1, ERAP2, ERBIN, ERG28, ERGIC1, ERH, ERLIN2, ERP29, ERP44, ESD, ESYT1, ESYT2, ETF1, ETFA, ETFB, EWSR1, EXOC3, EXOC4, EXOSC10, EXOSC2, EXOSC3, EXOSC4, EXOSC6, EXOSC9, EZR, FABP5, FAF2, FAM114A2, FAM120A, FAM162A, FAM32A, FARSA, FARSB, FASN, FAU, FBLL1, FBXW11, FDFT1, FDPS, FEN1, FERMT3, FH, FHOD1, FIP1L1, FIS1, FKBP2, FKBP3, FKBP4, FKBP5, FLII, FLNA, FLNB, FLOT1, FLOT2, FMNL1, FNBP1, FOCAD, FOXRED1, FRG1, FRYL, FSCN1, FUBP1, FUS, FXR1, FXR2, G3BP1, G3BP2, G6PD, GALNT2, GANAB, GAPDH, GART, GATAD2A, GBE1, GCA, GCDH, GCN1, GDI2, GEMIN4, GEMIN5, GFM1, GFM2, GFPT1, GFUS, GHITM, GID8, GLRX, GLRX3, GLYR1, GMPS, GNA13, GNAI2, GNAI3, GNAS, GNB1, GNG2, GNL1, GNL2, GNL3, GNPAT, GNPNAT1, GOLGA2, GOLGA3, GOLIM4, GORASP2, GPATCH11, GPI, GPX1, GPX4, GRAP, GRB2, GRHPR, GRPEL1, GRSF1, GRWD1, GSN, GSTK1, GSTP1, GTF2F1, GTF2I, GTF3C4, GTF3C5, GTPBP4, GTSF1, H1-10, H1-2, H2AC21, H3C1, H3C15, H4C1, HADH, HADHA, HADHB, HAGH, HAUS6, HAX1, HCLS1, HDAC1, HDAC2, HDAC6, HDGF, HEATR3, HEATR5B, HERC2, HEXB, HGS, HIGD1A, HINT1, HK1, HLA-C, HLA-DQA1, HLA-DQB1, HLA-DRA, HLA-DRB1, HLA-E, HM13, HMGA1, HMGB2, HMGCL, HMGCS1, HMGN1, HMMR, HMOX1, HNRNPA0, HNRNPA2B1, HNRNPA3, HNRNPAB, HNRNPD, HNRNPDL, HNRNPF, HNRNPH1, HNRNPH2, HNRNPH3, HNRNPK, HNRNPL, HNRNPM, HNRNPR, HNRNPU, HNRNPUL1, HP1BP3, HPRT1, HPX, HSD17B10, HSD17B12, HSD17B4, HSDL2, HSP90AA1, HSP90AB1, HSP90B1, HSPA13, HSPA14, HSPA4, HSPA5, HSPA8, HSPA9, HSPB1, HSPD1, HSPH1, HUWE1, HYOU1, IARS1, IARS2, ICAM1, IDH2, IDH3A, IDH3B, IDH3G, IDI1, IFI16, IFIH1, IFIT1, IGF2BP3, IGF2R, IKZF1, IKZF3, IL16, IL1R2, IL21R, IL4I1, ILF2, ILF3, ILK, IMMT, IMPDH2, INPP5D, IPO4, IPO5, IPO7, IQGAP1, IRF4, IRF5, ISG15, ISG20, ISOC2, ITCH, ITM2B, ITM2C, ITPKB, ITPR1, ITPR2, ITPR3, JAK1, JUNB, JUP, KARS1, KATNA1, KCMF1, KCNMA1, KCTD2, KCTD5, KDM1A, KHDRBS1, KHSRP, KIAA1210, KIDINS220, KIF11, KIF21A, KIF23, KIF2A, KIF2C, KIFC1, KPNA2, KPNA3, KPNA6, KPNB1, KPRP, LACTB, LAMP1, LANCL2, LAP3, LAPTM5, LARP1, LARS1, LASP1, LAT2, LBR, LCP1, LDHA, LDHB, LETM1, LETMD1, LIAT1, LIG3, LIMA1, LLPH, LMAN1, LMAN2, LMNB1, LMO7, LNPEP, LONP1, LPXN, LRCH1, LRCH3, LRCH4, LRPPRC, LRRC40, LRRC47, LRRC59, LRRFIP1, LRRFIP2, LSG1, LSM12, LSM14A, LSM4, LSM5, LSP1, LSS, LTA4H, LTV1, LUC7L, LUC7L2, LUC7L3, LUZP1, LYAR, LYN, LYPLA1, LYPLA2, MACF1, MAGEA9, MAGEB2, MAGT1, MANF, MAP1S, MAP4, MAP4K1, MAP7, MAPK1IP1L, MAPRE1, MARCKS, MAT2A, MATR3, MCCC2, MCM2, MCM3, MCM4, MCM5, MCM7, MCRIP2, MCTS1, MDH1, MDH2, ME2, MED1, MFAP1, MGST3, MIB1, MICAL3, MIF, MIMS1, MKI67, MLEC, MLF1, MLF2, MMS19, MOGS, MON2, MPC2, MPDU1, MPRIP, MPV17, MRPL11, MRPL14, MRPL15, MRPL19, MRPL20, MRPL22, MRPL23, MRPL24, MRPL33, MRPL34, MRPL4, MRPL41, MRPL46, MRPL47, MRPL49, MRPS12, MRPS16, MRPS18B, MRPS18C, MRPS2, MRPS22, MRPS23, MRPS25, MRPS26, MRPS27, MRPS34, MRPS35, MRPS5, MRPS7, MRPS9, MRS2, MRTO4, MS4A1, MSH2, MSH6, MSN, MSRA, MT-ATP6, MT-ATP8, MT-CO1, MT-CO2, MT-ND2, MT-ND4, MTA2, MTCH2, MTDH, MTHFD1, MTHFD1L, MTHFD2, MTPN, MTRES1, MTREX, MTRFR, MTX2, MVD, MVP, MYBBP1A, MYCBP, MYCBP2, MYD88, MYH10, MYH11, MYH14, MYH9, MYL12A, MYL12B, MYL6, MYL6B, MYL9, MYLK, MYO18A, MYO1C, MYO1D, MYO1E, MYO1F, MYO1G, MYO5A, MYO5B, MYO6, MYO9B, MZB1, NAA15, NACA, NADK2, NAGK, NAMPT, NANS, NAP1L1, NAP1L4, NAPA, NARS1, NASP, NAT10, NCAPD2, NCAPD3, NCAPG, NCBP1, NCEH1, NCOA4, NDFIP1, NDFIP2, NDUFA10, NDUFA13, NDUFA5, NDUFA8, NDUFA9, NDUFAB1, NDUFAF4, NDUFB1, NDUFB10, NDUFB4, NDUFB5, NDUFB9, NDUFS3, NDUFS5, NDUFS7, NDUFS8, NDUFV2, NEDD4L, NEDD8, NELFB, NFATC2, NFKB1, NFKB2, NIBAN1, NIFK, NKAP, NME1, NMNAT1, NNT, NOL7, NOLC1, NONO, NOP10, NOP14, NOP16, NOP2, NOP56, NOP58, NOSIP, NOTCH1, NPEPPS, NPM1, NSDHL, NSF, NSUN2, NSUN5, NT5C2, NTPCR, NUCB1, NUCB2, NUCKS1, NUCLEOLIN, NUDC, NUDT21, NUDT5, NUFIP2, NUMA1, NUP155, NUP205, NUP214, NUP88, NUP93, NUSAP1, NUTF2, OAS2, OBI1, OCIAD1, OCIAD2, OGDH, OGT, OLA1, OSBP, OSTC, OTUB1, OTUD4, OTULIN, OXA1L, OXCT1, OXSR1, P4HB, PA2G4, PABPC4, PAFAH1B2, PAICS, PALM2AKAP2, PARG, PARK7, PARP1, PARP12, PARP4, PCBP1, PCID2, PCK2, PCM1, PCMT1, PCNA, PDAP1, PDCD10, PDCD5, PDCD6, PDCD6IP, PDE12, PDHA1, PDHB, PDIA3, PDIA4, PDIA6, PDXK, PEBP1, PES1, PEX11B, PEX5, PFAS, PFDN2, PFDN5, PFKFB3, PFKP, PFN1, PFN2, PGAM5, PGD, PGK1, PGLS, PGM3, PGPEP1, PHAX, PHB1, PHB2, PHF5A, PHF6, PHGDH, PHKA1, PHKA2, PHKB, PHKG2, PHPT1, PI4KA, PIP4K2C, PIP4P1, PKM, PLAA, PLAU, PLCG1, PLCG2, PLEC, PLEK, PLGRKT, PLP2, PLRG1, PLXNB2, PMPCA, PMPCB, PNISR, PNP, PNPT1, POF1B, POLDIP3, POLR1D, POLR1F, POLR2B, POLR2C, POLR2E, POLR2H, POP1, POR, POTEE, PPA1, PPFIBP2, PPHLN1, PPIA, PPIB, PPIF, PPIG, PPIH, PPIL1, PPIL3, PPIL4, PPM1A, PPM1B, PPM1G, PPP1CA, PPP1CB, PPP1CC, PPP1R12A, PPP1R12C, PPP1R18, PPP1R9A, PPP1R9B, PPP2R1A, PPP2R2A, PPP6C, PPP6R1, PRAG1, PRDX1, PRDX3, PRDX5, PRDX6, PREP, PRKAA1, PRKAG1, PRKAR1A, PRKCA, PRKCSH, PRKDC, PRKRA, PRMT1, PRMT5, PRP4K, PRPF19, PRPF3, PRPF31, PRPF38A, PRPF38B, PRPF40A, PRPF6, PRPF8, PRPSAP2, PRRC2C, PRSS3, PSAP, PSIP1, PSMA1, PSMA2, PSMA3, PSMA4, PSMA5, PSMA6, PSMB2, PSMB3, PSMC1, PSMC2, PSMC3, PSMC4, PSMC5, PSMC6, PSMD1, PSMD11, PSMD12, PSMD13, PSMD14, PSMD2, PSMD3, PSMD4, PSMD6, PSMD7, PSMD8, PSMD9, PSME1, PSME2, PSME3, PSMG1, PTBP1, PTBP3, PTCD3, PTDSS1, PTGES2, PTGES3, PTK2B, PTMA, PTPN1, PTPRC, PTRH2, PUF60, PURA, PURB, PUS1, PXMP2, PYCR1, QPCTL, QPRT, RAB10, RAB11FIP1, RAB14, RAB1A, RAB1B, RAB21, RAB2A, RAB35, RAB3GAP2, RAB5B, RAB7A, RAB8A, RAB9A, RABGGTB, RABL6, RAC2, RACGAP1, RACK1, RAD23B, RAD50, RALY, RAN, RANBP1, RANBP10, RANGAP1, RAP1A, RAP1B, RARS1, RASAL3, RB1CC1, RBBP4, RBBP7, RBIS, RBM10, RBM17, RBM25, RBM26, RBM27, RBM28, RBM3, RBM33, RBM39, RBM5, RBM6, RCC2, RCL1, RCN2, RCOR3, RECQL, REL, RELA, REPIN1, REPS1, RFC1, RFC2, RFC3, RFC4, RFC5, RFTN1, RHOF, RHOG, RILPL2, RIOK1, RIOX2, RNH1, RNPEP, RO60, ROCK1, ROMO1, RP9, RPA1, RPA2, RPA3, RPL10, RPL10A, RPL11, RPL12, RPL13, RPL14, RPL15, RPL18, RPL18A, RPL19, RPL21, RPL22, RPL22L1, RPL23, RPL23A, RPL24, RPL27, RPL27A, RPL28, RPL29, RPL3, RPL30, RPL31, RPL32, RPL34, RPL35, RPL35A, RPL36, RPL36AL, RPL37A, RPL38, RPL4, RPL5, RPL6, RPL7, RPL7A, RPL7L1, RPL8, RPL9, RPLP1, RPLP2, RPN1, RPN2, RPP38, RPS11, RPS12, RPS13, RPS14, RPS15, RPS15A, RPS16, RPS17, RPS18, RPS19, RPS2, RPS20, RPS21, RPS23, RPS24, RPS25, RPS27, RPS27L, RPS28, RPS29, RPS3, RPS3A, RPS4X, RPS4Y1, RPS5, RPS6, RPS7, RPS8, RPS9, RPSA, RRAS2, RRBP1, RRM2, RRP12, RRP1B, RRS1, RSBN1L, RSL1D1, RSRC1, RSRC2, RTCB, RTF2, RTN4, RTRAF, RUVBL1, RUVBL2, SACM1L, SAMD9, SAMD9L, SAMHD1, SAMM50, SAP30BP, SARNP, SART1, SBDS, SBF1, SBSN, SCAF11, SCCPDH, SCP2, SCRIB, SCRN1, SCYL2, SDAD1, SDF2L1, SDHA, SDHB, SEC11A, SEC16A, SEC22A, SEC22B, SEC23A, SEC23B, SEC24A, SEC24B, SEC24C, SEC61A1, SEC61B, SEC61G, SERBP1, SERF2, SERPINB12, SERPINB9, SET, SETX, SF1, SF3A1, SF3A2, SF3A3, SF3B1, SF3B2, SF3B3, SF3B4, SF3B5, SF3B6, SFN, SFPQ, SFSWAP, SFXN1, SFXN3, SH3BGRL2, SH3BGRL3, SH3KBP1, SHMT2, SIGLEC1, SIPA1L1, SKIC8, SKP1, SLAIN2, SLAMF1, SLAMF7, SLC12A2, SLC1A5, SLC25A1, SLC25A10, SLC25A11, SLC25A12, SLC25A13, SLC25A17, SLC25A19, SLC25A20, SLC25A24, SLC25A3, SLC25A4, SLC25A40, SLC25A5, SLC25A6, SLC27A2, SLC33A1, SLC35B2, SLC39A7, SLC3A2, SLC4A1AP, SLC4A7, SLC7A1, SLIRP, SLTM, SLU7, SMAP1, SMARCA4, SMARCC2, SMC1A, SMC2, SMC4, SMCHD1, SMNDC1, SMPD3, SNAP23, SNAPIN, SND1, SNRNP200, SNRNP27, SNRNP70, SNRPA, SNRPA1, SNRPB2, SNRPD1, SNRPD2, SNRPD3, SNRPF, SNU13, SOD1, SP110, SPATA31H1, SPCS2, SPCS3, SPINT2, SPOUT1, SPRY4, SPTAN1, SPTBN1, SPTLC1, SQOR, SQSTM1, SREK1, SRGAP1, SRI, SRM, SRP14, SRP19, SRP54, SRP68, SRP72, SRPK1, SRPK2, SRPRA, SRPRB, SRRM1, SRRM2, SRRT, SRSF1, SRSF11, SRSF2, SRSF3, SRSF5, SRSF6, SRSF7, SRSF9, SSB, SSBP1, SSR1, SSR3, SSR4, SSRP1, ST14, STAM2, STAT1, STAT2, STAT3, STAT5A, STAT5B, STAU1, STAU2, STIP1, STK10, STK38, STK38L, STK4, STMN1, STMN2, STOML2, STRAP, STT3A, STT3B, STX12, STX17, STXBP3, SUB1, SUCLA2, SUCLG1, SUCLG2, SUGT1, SUN2, SUPT16H, SURF4, SVIL, SWAP70, SYNCRIP, SYNE1, SYNRG, TAB1, TAB2, TAB3, TAF15, TAF2, TAGLN2, TALDO1, TAP1, TAP2, TAPBP, TARS1, TAX1BP1, TBC1D10A, TBCB, TBL2, TCAF2, TCF3, TCHP, TCOF1, TCP1, TECR, TES, TFAM, TFEB, TFIP11, TFRC, THOC2, THOC3, THRAP3, THYN1, TIMCC, TIMM50, TIPRL, TJP2, TKT, TLN1, TM9SF3, TM9SF4, TMA16, TMCO1, TMED10, TMED2, TMED5, TMED9, TMEM126A, TMEM135, TMEM14C, TMEM205, TMEM33, TMEM59, TMOD1, TMOD2, TMOD3, TMPO, TMSB10, TMSB4X, TMT1A, TMX1, TMX4, TNFRSF10A, TNFRSF10B, TNIP1, TNPO1, TNPO3, TOLLIP, TOM1, TOM1L2, TOMM20, TOMM22, TOMM34, TOMM40, TOMM5, TOMM7, TOMM70, TOP1, TOP2A, TOR1A, TOR1AIP1, TP53RK, TPI1, TPM1, TPM4, TPP1, TPP2, TPT1, TRA2A, TRA2B, TRAF1, TRAF2, TRAF4, TRAFD1, TRAP1, TRIM21, TRIM22, TRIM24, TRIM25, TRIM26, TRIM28, TRIM56, TRIP13, TRMT10C, TRMT112, TRPT1, TSLIG3A, TSLIG3B, TSN, TSR1, TTC28, TUBA1B, TUBA4A, TUBAL3, TUBB, TUBB2A, TUBB2B, TUBB3, TUBB4A, TUBB8, TUBGCP2, TUFM, TWF1, TWF2, TXN, TXN2, TXNDC12, TXNDC17, TXNDC5, TXNL1, U2AF1, U2AF2, U2SURP, UBA1, UBA2, UBA5, UBAP2, UBE2I, UBE2L3, UBE2M, UBE3D, UBE4A, UBLCP1, UBR4, UBR5, UBTF, UBXN1, UBXN4, UBXN7, UFL1, UFM1, UGDH, UGGT1, UGP2, UNC45A, UPF1, UPF2, UPF3B, UQCR10, UQCRC1, UQCRC2, UQCRQ, USO1, USP10, USP14, USP15, USP5, USP7, USP9X, UTP15, VAMP7, VAMP8, VAPA, VAPB, VARS1, VASP, VCL, VCP, VDAC1, VDAC2, VDAC3, VIRMA, VPS29, VPS35, VPS39, VPS4A, VRK2, VTA1, VWA8, WARS1, WASHC4, WBP11, WDFY4, WDR1, WDR11, WDR18, WDR26, WDR77, WDR82, WFS1, WRN, WRNIP1, WWP2, XIRP1, XIRP2, XPO1, XPO5, XPOT, XRCC1, XRCC5, XRCC6, XRN2, XTBD1, YARS1, YBX1, YBX3, YTHDC1, YTHDC2, YWHAB, YWHAE, YWHAG, YWHAH, YWHAQ, YWHAZ, ZC3H13, ZC3H15, ZC3H18, ZC3H4, ZC3HAV1, ZDHHC13, ZFR, ZNF207, ZNF217, ZNF593, ZNF622, ZNF706, ZNHIT6, ZRANB2, ZYX
Column: 41375_2023_2013_MOESM4_ESM.xlsx-Table_S8_11-Unnamed_1
Caption: 593 upregulated and 429 downregulated genes. Results were validated in L-428 cells (Supplementary Table **S8**)  Supplementary Table S8

Genes (106): ACTB, ACTG1, ARID1A, ARID5B, ASXL3, ATP10B, ATR, B2M, BCL11B, BCL6, BCL7A, BCL9L, BRD4, BTG1, CD274, CD58, CD79A, CD79B, CD83, CELSR1, CHD4, CIITA, CREBBP, CSF2RB, DDX3X, DOCK2, DTX1, DUSP2, EEIG1, EGR1, EP300, EZH2, FAT1, FAT4, GNA13, H1-2, H1-4, H1-5, H2AC17, H2AC6, H2AC7, H3C4, H4C2, H4C4, HLA-A, HLA-B, HLA-DQB1, HNRNPA1, IBTK, IGLL5, IKBKB, IKZF3, IL4R, IRF1, IRF4, IRF8, ITPKB, JAK1, JAK2, JMJD1C, KLHL6, KMT2C, LRRN3, LTB, MAGI1, MCF2, MFHAS1, MYBL1, MYC, NCAM2, NFKB2, NFKBIA, NFKBIB, NFKBIE, NFKBIZ, NSD2, P2RY8, PABPC1, PAX5, PDCD1LG2, PIM1, PLCE1, PLXNC1, PTPN1, PTPRC, PTPRD, PTPRZ1, REL, RELB, SMARCA4, SOCS1, STAT1, STAT6, TBK1, TMSB4X, TNFAIP3, TP53, TRAF1, UACA, XBP1, XIRP2, XPO1, ZBTB7A, ZFHX4, ZFP36L1, ZNF217
Column: 41375_2023_2013_MOESM3_ESM.xlsx-Table_2_1-Gene
Caption: bait library (SureSelect, Agilent Technologies), which was used for targeted gene capture (Supplementary Table **S2**)  Supplementary Table S2

Genes (756): ABL1, ACVR1B, ACVR1C, ACVR2A, AFDN, AKT1, AKT2, AKT3, ALK, ALKBH2, ALKBH3, AMER1, AMH, ANGPT1, APC, APH1B, AR, ARID1A, ARID1B, ARID2, ARNT2, ASXL1, ATM, ATR, ATRX, AURKA, AXIN1, AXIN2, B2M, BAD, BAIAP3, BAMBI, BAP1, BAX, BCL2, BCL2A1, BCL2L1, BCOR, BDNF, BID, BIRC3, BIRC7, BMP2, BMP4, BMP5, BMP6, BMP7, BMP8A, BMPR1B, BNIP3, BRAF, BRCA1, BRCA2, BRIP1, CACNA1C, CACNA1D, CACNA1E, CACNA1G, CACNA1H, CACNA2D1, CACNA2D2, CACNA2D3, CACNA2D4, CACNB2, CACNB3, CACNB4, CACNG1, CACNG4, CACNG6, CALML3, CALML4, CALML5, CALML6, CAMK2B, CAPN2, CARD11, CASP10, CASP12, CASP3, CASP7, CASP8, CASP9, CBL, CBLC, CCNA1, CCNA2, CCNB1, CCNB3, CCND1, CCND2, CCND3, CCNE1, CCNE2, CCNO, CCR7, CD14, CD19, CD274, CD40, CDC14A, CDC14B, CDC25A, CDC25B, CDC25C, CDC6, CDC7, CDH1, CDK2, CDK4, CDK6, CDKN1A, CDKN1B, CDKN1C, CDKN2A, CDKN2B, CDKN2C, CDKN2D, CEBPA, CEBPE, CELA3B, CHAD, CHEK1, CHEK2, CHUK, CIC, CIITA, CLCF1, CLPS, CNTFR, COL11A1, COL11A2, COL1A1, COL1A2, COL24A1, COL27A1, COL2A1, COL3A1, COL4A3, COL4A4, COL4A5, COL4A6, COL5A1, COL5A2, COL6A6, COMP, CPA2, CREB3L1, CREB3L3, CREB3L4, CREB5, CREBBP, CRLF2, CSF1R, CSF2, CSF3, CSF3R, CTNNB1, CTRB1, CUL1, CXCL8, CXXC4, CYLD, DAXX, DDB2, DDIT3, DDIT4, DKK1, DKK2, DKK4, DLL1, DLL3, DLL4, DNMT1, DNMT3A, DTX1, DTX3, DTX4, DUSP10, DUSP2, DUSP4, DUSP5, DUSP6, DUSP8, E2F1, E2F5, EFNA1, EFNA2, EFNA3, EFNA5, EGF, EGFR, EIF4EBP1, ENDOG, EP300, EPHA2, EPO, EPOR, ERBB2, ERBB4, ERCC2, ERCC6, ETS2, ETV1, ETV4, ETV7, EYA1, EZH2, FAAP24, FANCA, FANCB, FANCC, FANCE, FANCF, FANCG, FANCL, FAS, FASLG, FBXW7, FEN1, FGF1, FGF10, FGF11, FGF12, FGF13, FGF14, FGF16, FGF17, FGF18, FGF19, FGF2, FGF20, FGF21, FGF22, FGF23, FGF3, FGF4, FGF5, FGF6, FGF7, FGF8, FGF9, FGFR1, FGFR2, FGFR3, FGFR4, FLNA, FLNC, FLT1, FLT3, FN1, FOS, FOSL1, FOXL2, FOXO4, FST, FUBP1, FUT8, FZD10, FZD2, FZD3, FZD7, FZD8, FZD9, GADD45A, GADD45B, GADD45G, GAS1, GATA1, GATA2, GATA3, GDF6, GHR, GLI1, GLI3, GNA11, GNAQ, GNAS, GNG12, GNG4, GNG7, GNGT1, GPC4, GRB2, GRIA3, GRIN1, GRIN2A, GRIN2B, GSK3B, GTF2H3, GZMB, H2AX, H3-3A, H3-5, H3C10, H3C2, H3C8, HDAC1, HDAC10, HDAC11, HDAC2, HDAC4, HDAC5, HDAC6, HELLS, HES1, HES5, HGF, HHEX, HHIP, HMGA1, HMGA2, HNF1A, HNF4G, HOXA10, HOXA11, HOXA9, HPGD, HRAS, HSP90B1, HSPA1A, HSPA2, HSPA6, HSPB1, IBSP, ID1, ID2, ID4, IDH1, IDH2, IFNA17, IFNA2, IFNA7, IFNG, IGF1, IGF1R, IGFBP3, IGLL5, IKBKB, IKBKG, IL10, IL11, IL11RA, IL12A, IL12B, IL12RB2, IL13, IL13RA2, IL15, IL19, IL1A, IL1B, IL1R1, IL1R2, IL1RAP, IL20RA, IL20RB, IL22RA1, IL22RA2, IL23A, IL23R, IL24, IL2RA, IL2RB, IL3, IL3RA, IL5RA, IL6, IL6R, IL7, IL7R, INHBA, INHBB, IRAK2, IRAK3, IRS1, ITGA2, ITGA3, ITGA6, ITGA7, ITGA8, ITGA9, ITGB3, ITGB4, ITGB6, ITGB7, ITGB8, ITPKB, JAG1, JAG2, JAK1, JAK2, JAK3, JUN, KAT2B, KDM5C, KDM6A, KIT, KITLG, KLF4, KMT2C, KMT2D, KRAS, LAMA1, LAMA3, LAMA5, LAMB3, LAMB4, LAMC2, LAMC3, LAT, LEF1, LEFTY1, LEFTY2, LEP, LEPR, LFNG, LIF, LIFR, LIG4, LRP2, LRRC66, LTBP1, MAD2L2, MAML2, MAP2K1, MAP2K2, MAP2K4, MAP2K6, MAP2K7, MAP3K1, MAP3K12, MAP3K13, MAP3K14, MAP3K20, MAP3K5, MAP3K8, MAPK1, MAPK10, MAPK12, MAPK3, MAPK8, MAPK8IP1, MAPK8IP2, MAPK9, MAPT, MCM2, MCM4, MCM5, MCM7, MDC1, MDM2, MECOM, MED12, MEN1, MET, MFNG, MGMT, MLF1, MLH1, MLLT3, MMP3, MMP7, MMP9, MNAT1, MPL, MPO, MSH2, MSH6, MTOR, MUTYH, MYB, MYC, MYCN, MYD88, NASP, NBN, NCOR1, NF1, NF2, NFATC1, NFE2L2, NFKB1, NFKBIA, NFKBIE, NFKBIZ, NGF, NGFR, NKD1, NODAL, NOG, NOS3, NOTCH1, NOTCH2, NOTCH3, NPM1, NPM2, NPSR1, NR4A1, NR4A3, NRAS, NSD1, NSD2, NSD3, NTF3, NTHL1, NTRK1, NTRK2, NUMBL, NUPR1, OSM, PAK3, PAK5, PAX3, PAX5, PAX8, PBRM1, PBX1, PBX3, PCK1, PCNA, PDCD1LG2, PDGFA, PDGFB, PDGFC, PDGFD, PDGFRA, PDGFRB, PGF, PHF6, PIK3CA, PIK3CB, PIK3CD, PIK3CG, PIK3R1, PIK3R2, PIK3R3, PIK3R5, PIM1, PITX2, PKMYT1, PLA1A, PLA2G10, PLA2G2A, PLA2G3, PLA2G4A, PLA2G4C, PLA2G4E, PLA2G4F, PLA2G5, PLAT, PLAU, PLCB1, PLCB4, PLCE1, PLCG2, PLD1, PML, POLB, POLD1, POLD4, POLE2, POLR2D, POLR2H, POLR2J, PPARG, PPARGC1A, PPP2CB, PPP2R1A, PPP2R2B, PPP2R2C, PPP3CA, PPP3CB, PPP3CC, PPP3R1, PPP3R2, PRDM1, PRKAA2, PRKACA, PRKACB, PRKACG, PRKAR1B, PRKAR2A, PRKAR2B, PRKCA, PRKCB, PRKCG, PRKDC, PRKX, PRL, PRLR, PRMT8, PROM1, PRSS1, PTCH1, PTCRA, PTEN, PTPN11, PTPN5, PTPRR, PTTG2, RAC1, RAC2, RAC3, RAD21, RAD50, RAD51, RAD52, RAF1, RASA4, RASAL1, RASGRF1, RASGRF2, RASGRP1, RASGRP2, RB1, RBX1, RELA, RELN, RET, RFC3, RFC4, RHOA, RIN1, RNF43, RPA3, RPS27A, RPS6KA5, RPS6KA6, RRAS2, RUNX1, RUNX1T1, RXRG, S100A4, SERPINH1, SETBP1, SETD2, SF3B1, SFN, SFRP1, SFRP2, SFRP4, SGK2, SHC1, SHC2, SHC3, SHC4, SIN3A, SIRT4, SIX1, SKP1, SKP2, SMAD2, SMAD3, SMAD4, SMAD9, SMARCA4, SMARCB1, SMC1A, SMC1B, SMC3, SMO, SMPD3, SOCS1, SOCS2, SOCS3, SOS1, SOS2, SOST, SOX17, SOX9, SP1, SPOP, SPP1, SPRY1, SPRY2, SPRY4, SRSF2, SSX1, STAG2, STAT1, STAT3, STAT4, STAT6, STK11, STMN1, SUV39H2, SYK, TBL1XR1, TCF3, TCF7L1, TCL1B, TET2, TFDP1, TGFA, TGFB1, TGFB2, TGFB3, TGFBR1, TGFBR2, THBS1, THBS4, THEM4, TIAM1, TLR2, TLR4, TLX1, TMPRSS2, TMSB4X, TNC, TNF, TNFAIP3, TNFRSF10A, TNFRSF10B, TNFRSF10C, TNFRSF10D, TNFSF10, TNN, TNR, TP53, TPO, TRAF7, TSC1, TSHR, TSLP, TSPAN7, TTK, U2AF1, UBB, UBE2T, UTY, VEGFA, VEGFC, VEGFD, VHL, WEE1, WIF1, WNT10A, WNT10B, WNT11, WNT16, WNT2, WNT2B, WNT3, WNT4, WNT5A, WNT5B, WNT6, WNT7A, WNT7B, WT1, XPA, XRCC4, ZBTB16, ZBTB32, ZFP36L1, ZIC2
Column: 41375_2023_2013_MOESM3_ESM.xlsx-Table_S2_8-Unnamed_0
Caption: bait library (SureSelect, Agilent Technologies), which was used for targeted gene capture (Supplementary Table **S2**)  Supplementary Table S2

Paper: PMC10624633 (part 4 of 4)
